Paper: PMC2947508
Gene lists read by software from the paper's tables and supplementary files (Rummagene). Names were converted to human gene symbols, whatever the organism studied; row order is not kept.

Column: pone.0013066.s008.xls-bioset_studies-2-Brown_preadipocytes_culture_4d__vs__white_preadipocytes_culture_4d
Caption: white preadipocytes across all signatures tagged with “Genetic Perturbation” category (for additional results see **Table S8**)  Meta-analysis results for the brown preadipocyte signature query against all other public datasets on genetic perturbations analysis. Brown preadipocyte signature was determined by comparing gene expression of cultured brown preadipocytes versus white preadipocytes at 4 days(0.01 MB XLS)  Click here for additional data file
Genes (12): BMP4 CD28 IGF1R KLF4 MYC MYF5 MYOD1 POU5F1 PPARG RHO SMARCB1 SOX2
